Gene lists read by software from the paper's tables and supplementary files (Rummagene). Names were converted to human gene symbols, whatever the organism studied; row order is not kept.

Genes (12): ZNF609 OSBPL11 ANKFY1 SATB1 GAPDH ARID2 SNCA NREP ADCY9 CACNB4 DPYSL2 HERPUD2
Column: 12951_2021_1206_MOESM1_ESM.docx-0-Gene_Symbol
Caption: using the 2−ΔΔCt method. The specific oligonucleotide primer sequences are presented in Additional file **1**  Additional file 1:Supporting Table 1. All oligonucleotide primer sequences used in the experiment. Supporting Table 2. sequences for reverse transcription quantitative polymerase chain reaction. Figure S1. AML patient survival curve and miR-7-5p biological function prediction. Figure S2. The expression of target genes of miR-5p was predicted by the GEPIA online database. Figure S3. Relative luciferase activity and correlation analysis of miR-7-5p and OSBPL11. Figure S4. Semi-quantitative analysis was performed using Image J software. Figure S5. Identification of animal models of AML

Paper: PMC8744354
